Paper: PMC7905176
Gene lists read by software from the paper's tables and supplementary files (Rummagene). Names were converted to human gene symbols, whatever the organism studied; row order is not kept.

Column: Table_2.XLS-Sheet1-transcript_factors
Caption: in the sequences of circGHR and the promoter regions of GHR and GHBP transcripts (**Supplementary Table 2**)  The conserved transcription factors in circGHR and the promoter regions of GHR and GHBP transcripts  Click here for additional data file
Genes (6): ALX3, ARGFX, LIN54, NFAT5, NFE2L1, ZEB1
